Paper: PMC9530705
Source: Rummagene, which extracts columns of genes from supplementary tables. Genes are given as human symbols even where the study used another organism, and not in the table's order.

Column: fped-10-949730.nxml--Unnamed_1; fped-10-949730.nxml--Unnamed_2
Caption: The quality of the included studies is depicted in **Table 3**  Quality assessment of included studiesStudy designPCRCRCSPCSCS + PCS
Genes (5): ARPP21 CNTN3 CS PC RGN
